Paper: PMC12372487
Gene lists read by software from the paper's tables and supplementary files (Rummagene). Names were converted to human gene symbols, whatever the organism studied; row order is not kept.

Column: KRNB_A_2548628_SM7059.docx-0-Antibodies
Genes (11): SNAI1, SNAI2, CDH1, MMP15, GCLC, FN1, CDH2, MMP25, MMP17, MMP9, ITGB4
